Paper: PMC11295921
Source: Rummagene, which extracts columns of genes from supplementary tables. Genes are given as human symbols even where the study used another organism, and not in the table's order.

Column: 12958_2024_Article_1254.nxml-Table_2-GENES
Genes (13): AARS2, CLPB, CLPP, HARS2, LARS2, LRPPRC, MRPS22, POLG, POLG2, RMND1, TFAM, TUFM, TWNK
